Gene lists read by software from the paper's tables and supplementary files (Rummagene). Names were converted to human gene symbols, whatever the organism studied; row order is not kept.

Genes (25): HBA1, SFRP5, CTXND1, CD300LG, CFAP299, RS1, SFTPC, LGI3, TRHDE, OR6K3, DRC7, C11orf97, AKR1B10, FABP4, C6orf118, CD5L, NR0B1, WFDC6, GRIA1, SEC14L3, BARX1, CYP2F1, RETN, MCEMP1, HOXC13
Column: 41598_2018_31281_MOESM2_ESM.xlsx-twentyEightGeneSig-Gene
Caption: the 28 top scoring genes were chosen as the NRF2 activation signature (Supplemental Table **S1**)  Supplemental Table S1

Paper: PMC6110754
